Paper: PMC2945318
Gene lists read by software from the paper's tables and supplementary files (Rummagene). Names were converted to human gene symbols, whatever the organism studied; row order is not kept.

Column: pone.0013013.s001.xls-S1A_1_5FC_p_0_05-Unnamed_2
Caption: least 1.5-fold at p<0.05 upon removal of tetracycline from U937T_pUHD10S cells (Tables 1 and **S1A**)  Genes deregulated at least 1.5-fold at p<0.05 (Table S1A) or at an FDR <10% (Table S1B) upon withdrawal of tetracycline from U937T_pUHD10S cells. FC, fold change; FDR, false discovery rate.(0.19 MB XLS)  Click here for additional data file
Genes (740): AARSD1, ABAT, ABCA7, ABCC5, ABHD3, ACSF2, ACSS2, ADCY7, ADD3, ADGRA2, ADGRA3, ADGRE2, ADRB1, ADSL, ADTRP, AGPAT5, AHR, AIF1, AIG1, AIMP2, AKTIP, ALDH1B1, ALDH5A1, ALG3, ALKBH2, ALOX5AP, ANK2, ANKLE1, ANKRD44, ANKRD55, ANLN, ANTXR2, ANXA1, ANXA5, APOBEC3B, APOBR, APOLD1, ARAP1, ARHGAP18, ARHGAP25, ARHGAP26, ARHGAP27, ARHGAP9, ARHGEF39, ARID3A, ARID5A, ARID5B, ARL11, ARMC6, ARX, ASPH, ASPHD1, ASS1, ATAD3A, ATOSA, ATP11A, ATP8B4, ATXN1, BAG3, BAZ2B, BCS1L, BDH1, BEND3, BEX1, BIN2, BMP2, BNIP3L, BRIX1, BTN2A1, C11orf21, C16orf46, C1RL, C1orf162, C4orf33, C5AR1, C9orf72, CA13, CAB39L, CACNA2D3, CACNA2D4, CAD, CALHM2, CAMSAP2, CAPG, CARD8, CARF, CARHSP1, CARS2, CASP8, CCDC125, CCDC169, CCDC28B, CCDC47, CCDC57, CCDC69, CCDC82, CCDC85B, CCDC86, CCM2, CCND2, CCND3, CCNE2, CCNG2, CCR1, CCSAP, CD1D, CD300A, CD320, CD36, CD53, CDA, CDC25C, CENPE, CENPV, CEP170, CEP97, CERS5, CFAP70, CHD2, CHD6, CHI3L1, CHML, CLASP1, CLDND1, CLMB, CMSS1, COA7, COLGALT2, COQ10B, COQ4, COQ8A, CPEB2, CPEB4, CREM, CSAD, CSRNP2, CTH, CX3CR1, CYB5D1, CYLD, CYSLTR1, CYTH1, CYTH4, DAAM1, DAPK1, DCANP1, DCBLD1, DDX10, DDX31, DEAF1, DESI1, DHODH, DHX37, DIXDC1, DNAAF3, DNAAF5, DNAJA3, DNM3, DPAGT1, DPH2, DTD2, DUSP4, DUSP6, E2F2, E2F7, E2F8, EARS2, EBF1, EBNA1BP2, ECE2, ECM1, ECT2, EFNB2, EIF2B3, EIF4EBP1, EIF5A2, ELANE, ELF2, ELK3, ELL2, ENKD1, ENTPD1, ENTR1, EPAS1, EPB41L4A, EPC1, EPOP, ERAP1, ERGIC1, ERP44, ETS1, EVI2A, EVI2B, EXOSC5, EXOSC6, F11R, FAHD2A, FAM111A, FAM117A, FAM117B, FAM124A, FAM162A, FAM177A1, FANCI, FBRSL1, FBXL4, FBXO43, FCAR, FCER1G, FCGR2A, FCGR2C, FCHO2, FERMT1, FGD3, FILIP1L, FKBP4, FLAD1, FNBP4, FOXF2, FPR2, FRMD3, FTH1, FUT4, FXN, GAB1, GABARAPL1, GAR1, GAS2L1, GAS7, GBP3, GCAT, GCDH, GCFC2, GCH1, GCSH, GEMIN5, GEMIN6, GEN1, GIT2, GKAP1, GLIPR1, GLMP, GLUL, GNA15, GNB5, GNG2, GNL3, GNPDA1, GNPNAT1, GPATCH4, GPR18, GPR65, GPT2, GRN, GRWD1, GSN, H2AC11, H2BC21, HACD4, HACE1, HAGH, HAGHL, HBEGF, HCFC2, HCK, HCST, HDAC9, HEATR1, HECA, HIF1A, HK2, HOMER3, HOXC6, HPCAL1, HPSE, HSPA9, HSPD1, ICAM1, ICAM3, ID1, IER3, IER5, IFI16, IFI35, IFRD2, IFT38, IGFBP6, IGSF10, IL10RA, IL18RAP, IL1RAP, IL1RN, IL4R, IMMP2L, INF2, INHBA, INTS13, INTS6L, IPCEF1, IPO4, IPPK, IQGAP1, IRAG1, IRF1, IRF2, IRF9, ITGAL, ITGB2, ITM2C, JAG1, JUP, KANK2, KAT2B, KATNAL1, KCNE3, KCNN4, KCTD9, KICS2, KIF20A, KIFBP, KLF1, KLF6, KLHL2, KLHL27, KLRF1, KMO, KNL1, KREMEN1, KRT9, LACC1, LAPTM5, LEPR, LEPROT, LGALS1, LGALS8, LHX6, LIAS, LIG4, LILRA2, LIMK2, LNX1, LONP1, LPAR4, LPXN, LRP10, LST1, LYAR, LYRM7, MAFF, MAGOHB, MAN1C1, MAP3K3, MAP3K6, MAP3K8, MARS2, MAST3, MASTL, MBD4, MBD5, MCEMP1, MCRIP2, MCTP1, MECR, MED14, MEF2A, MEF2C, METRNL, METTL1, METTL4, METTL8, MICB, MIDEAS, MIPEP, MLC1, MOB3A, MOGS, MON1A, MOSPD2, MPG, MPL, MPST, MRPL21, MRPL30, MRPS2, MRPS25, MRPS26, MRTO4, MSRB1, MSRB2, MTHFD1L, MTMR11, MXD1, MYBL1, MYC, MYO1G, MYO7A, MYOF, NAF1, NAGK, NAGPA, NARS2, NAT10, NATD1, NBEA, NBR1, NCAM1, NCAPG, NCF2, NCF4, NDUFAF4, NDUFC1, NEK2, NFE2L3, NFKBIZ, NHLRC3, NIP7, NKG7, NLE1, NLRC3, NME1, NOB1, NOC3L, NOL6, NOLC1, NOP16, NOP2, NOP9, NPHP3, NR4A2, NRROS, NTHL1, NUF2, ODC1, OGFRL1, OLIG1, OPTN, ORAI3, OSTM1, PABIR3, PAFAH2, PAG1, PANK1, PAPLN, PCGF3, PCOLCE2, PCTP, PDCD11, PDCD2, PDCD2L, PECAM1, PECR, PELI1, PER1, PEX19, PEX5, PEX6, PFAS, PHB1, PHF3, PHTF1, PIGL, PIK3CG, PIP4P2, PLD6, PLP2, PLXNC1, PMM2, PNPLA8, PNPT1, PODXL, POGK, POLDIP2, POLR1C, POLR1E, POLR1G, POLR3E, POLR3G, POLR3H, PPAN, PPM1B, PPP1R18, PRC1, PRELID1, PRIMPOL, PRKAB1, PRMT1, PRMT3, PRMT5, PROCR, PRPF31, PRR7, PSAT1, PSKH1, PSMB9, PSMG4, PSTPIP1, PTPN22, PTPRE, PUM3, PUS1, PUS7, PWP2, PYROXD2, QDPR, QSOX2, QTRT1, RAB13, RAB2B, RAB37, RAB3D, RABEPK, RAC2, RANBP9, RASAL3, RASGRP2, RCL1, RCSD1, RELCH, REPS2, RERE, RETN, REXO2, REXO4, RFTN1, RGS16, RIC1, RIN3, RIOX2, RITA1, RLIG1, RNASEL, RNF146, RNF149, RPF2, RPGRIP1L, RRAS, RRP1, RRP1B, RRP7A, RRS1, RSAD1, RTN1, RUVBL1, RUVBL2, S100A4, S100A6, S100A8, S100A9, SAMD13, SAMD9, SAMSN1, SANBR, SASH3, SCML1, SCO2, SECISBP2L, SELENOP, SELL, SEMA4B, SEMA4C, SERPINI1, SERTAD1, SETD4, SETD6, SFI1, SFXN2, SFXN4, SGK1, SH2B3, SH3BP2, SH3BP5, SH3TC1, SHCBP1, SHOX2, SIGLEC5, SIGMAR1, SIRAL2, SLA, SLC12A6, SLC16A1, SLC16A10, SLC16A9, SLC1A3, SLC22A5, SLC25A19, SLC25A40, SLC27A5, SLC2A3, SLC38A12, SLC39A14, SLC43A1, SLC44A2, SLC5A6, SLC67A1, SLC7A5, SLC8A1, SLC9D1, SLCO4A1, SLCO4C1, SLPI, SMIM14, SNTB2, SOHLH2, SORD, SOS2, SOWAHC, SOX4, SP140L, SP3, SPAG5, SPDYE1, SPHK1, SPOPL, SRGAP2C, SRM, SRPRB, ST3GAL6, ST8SIA4, STAM2, STAP1, STEAP3, STK17B, STK3, STMN1, STX3, STX7, SUN2, SUPV3L1, SURF6, SUSD6, SYNJ1, TAF4B, TAGAP, TAMM41, TANK, TASL, TCHH, TFAP2E, TFE3, TFR2, TGFA, TGFBR2, THAP4, THEMIS2, TIMM44, TIMP1, TIMP2, TINF2, TIRAP, TK2, TLCD1, TLR1, TMEM106A, TMEM107, TMEM147, TMEM158, TMEM186, TMEM250, TMEM52B, TMEM71, TMOD2, TMT1A, TMX3, TNFRSF10D, TNFRSF12A, TNFRSF1B, TNFRSF21, TNFSF13, TNNT1, TP53INP2, TPM4, TRAF3IP3, TRAP1, TRHDE, TRIB1, TRIB2, TRIM36, TRIM69, TRIM8, TRIM9, TRIOBP, TRIT1, TRMT10C, TRMT5, TRUB2, TSC22D2, TSG101, TSPAN13, TSPAN31, TSR1, TTC27, TUBE1, TUT7, TYROBP, UBA7, UBALD2, UBIAD1, URB1, USP32, UTP14A, UTP15, UTP4, UTRN, VIM, VPS45, VWA5A, WDR12, WDR3, WDR36, WDR4, WDR43, WDR74, WIPI1, WSB2, WT1, XPO5, YDJC, YES1, YIPF6, YPEL5, ZC3H12C, ZC3H6, ZDHHC13, ZDHHC17, ZEB2, ZFP36, ZGRF1, ZNF117, ZNF230, ZNF274, ZNF280C, ZNF32, ZNF581, ZNF593, ZNF678, ZNF780A, ZNF804A, ZNRD2, ZSWIM6, ZSWIM8

Column: pone.0013013.s001.xls-S1B_1_5FC_adj_p_0_1-Unnamed_2
Genes (155): ADCY7, ADD3, ADGRA3, ADRB1, AIF1, AKTIP, ALOX5AP, ANKRD55, APOBEC3B, ARHGAP25, ARID5B, BAG3, BAZ2B, BEND3, BEX1, BIN2, CA13, CACNA2D4, CAPG, CCND3, CCNG2, CCR1, CD1D, CD36, CD53, CDA, CERS5, CHD2, CX3CR1, CYLD, CYSLTR1, DNM3, DUSP6, E2F7, ECE2, ENTPD1, EPAS1, EXOSC5, F11R, FAM111A, FBRSL1, FCAR, FCER1G, FCGR2A, FERMT1, FGD3, FPR2, GAS2L1, GCH1, GEMIN5, GLIPR1, GLUL, GNG2, GNPDA1, GPATCH4, GPR18, GSN, HAGH, HDAC9, HEATR1, IFI16, IFRD2, IL10RA, IL1RN, IPO4, ITGAL, KLF1, KLHL2, KMO, LGALS1, LIG4, LILRA2, LPXN, LST1, LYAR, MAFF, MAP3K6, MAST3, MCEMP1, MCRIP2, METTL1, MYBL1, MYC, MYOF, NAGK, NBEA, NCF2, NFE2L3, NOB1, NOC3L, NOP16, NTHL1, PDCD2, PEX5, PIP4P2, PLD6, PLP2, PLXNC1, PPAN, PPM1B, PRIMPOL, PTPRE, PUS1, PUS7, PYROXD2, RAB2B, RABEPK, RANBP9, RERE, RITA1, S100A8, S100A9, SAMD9, SCML1, SELENOP, SELL, SEMA4C, SGK1, SLC12A6, SLC16A1, SLC16A9, SLC27A5, SLC2A3, SLC44A2, SNTB2, SOHLH2, SPHK1, ST3GAL6, STAP1, STEAP3, STK17B, SYNJ1, TAGAP, TASL, TGFA, TGFBR2, TLR1, TMEM107, TMEM71, TMT1A, TNFRSF21, TNFSF13, TP53INP2, TRAF3IP3, TRAP1, TRIM8, TYROBP, USP32, VWA5A, WDR4, WDR43, WDR74, WIPI1, YPEL5, ZSWIM8
